Paper: PMC11230516
Source: Rummagene, which extracts columns of genes from supplementary tables. Genes are given as human symbols even where the study used another organism, and not in the table's order.

Column: nihpp-rs4536158v1.nxml--PCF_Antibody
Genes (22): CD14, CD274, CD34, CD3E, CD4, CD68, CD8A, CR2, FOXP3, GZMB, HLA-A, ICOS, IFNG, KRT14, LAMP1, MPO, NCAM1, PDPN, PECAM1, PTPRC, SMN1, THBD
